Gene lists read by software from the paper's tables and supplementary files (Rummagene). Names were converted to human gene symbols, whatever the organism studied; row order is not kept.

Genes (59): AP3B1, BCL10, BTK, CASP1, CD40, CREBBP, CYLD, EP300, FCN2, FFAR2, FYN, HCK, HSPD1, IFIH1, IKBKB, IRAK1, IRF3, KLRC1, LYN, MAP2K6, MAP3K7, MAPKAPK3, MASP2, MAVS, MEFV, MYD88, NFKBIA, NLRP1, NLRP3, NMI, NOD1, NOD2, OAS1, OTULIN, PAK1, PAK2, PLCG2, PYCARD, RELA, RIGI, RIPK2, RPS6KA3, SRC, STING1, SYK, TBK1, TIFA, TIRAP, TLR10, TLR2, TLR4, TNF, TNFAIP3, TNIP1, TNIP3, TRAF3, TRAF6, TYROBP, UNC93B1
Column: 13578_2024_1251_MOESM2_ESM.xlsx-innate_immune_response-activati-innate_immune_response-activating_signaling_pathway

Genes (82): ABL1, BCAR1, BCL10, BLK, BLNK, BRAF, BTK, BTN2A2, CACNB3, CBLB, CD3G, CD79A, CR2, CREBBP, CRKL, CSK, EIF2B4, EP300, FCGR2B, FCN2, FFAR2, FPR2, FYN, GATA3, GRB2, HCK, HHLA2, HRAS, IKBKB, IKBKG, INPP5D, IRAK1, KHDRBS1, KLHL6, KLRC1, LCK, LCP2, LIME1, LYN, MAP3K7, MAPK1, MASP2, MNDA, MS4A1, MYD88, NFATC2, NFKB1, NFKBIA, NFKBID, NMI, NOD2, NR4A3, OAS1, PAK1, PAK2, PIK3CA, PLCG1, PLCG2, PLD2, PLPP4, PRKCD, PSEN1, PTK2, PTPN6, PTPRC, PTPRJ, RBCK1, RIPK2, RNF31, SOS1, SPG21, SRC, SYK, TIRAP, TLR4, TNIP3, TRAF6, TXK, TYROBP, UBE2N, VAV1, YES1
Column: 13578_2024_1251_MOESM2_ESM.xlsx-immune_response-activating_cell-immune_response-activating_cell_surface_receptor_signaling_pathway

Genes (7): C3, CCL3, CCL5, CX3CR1, GAPDH, TLR2, TNF
Column: 13578_2024_1251_MOESM9_ESM.docx-0-cDNA

Paper: PMC11184896
